Paper: PMC7472344
Source: Rummagene, which extracts columns of genes from supplementary tables. Genes are given as human symbols even where the study used another organism, and not in the table's order.

Column: sensors-20-04599.nxml--No
Caption: are designed for fault diagnosis method testing. The detailed fault descriptions are listed in **Table 1**  Process faults of the TE processF1F2F3F4F5F6F7F8F9F10F11F12F13F14F15F16–F20F21
Genes (10): F12, F2, F8, F5, F7, F3, F10, ATP5PF, F9, F11
